Paper: PMC8593164
Source: Rummagene, which extracts columns of genes from supplementary tables. Genes are given as human symbols even where the study used another organism, and not in the table's order.

Column: 42003_2021_2813_MOESM4_ESM.xlsx-sData_1-Unnamed_3
Caption: the GWAS at the Discovery Stage suggested the presence of multiple variants associated with FEV**1**  Supplementary Data 1
Genes (10): AGER, ATF6B, FAM13A, FKBPL, NOTCH4, PBX2, RNF5, SKIC2, TNXB, WHR1

Column: 42003_2021_2813_MOESM6_ESM.xlsx-sData_3-Unnamed_3
Caption: Out of four loci identified at the Discovery Stage for FEV1/FVC, 6p21.**3**  Supplementary Data 3
Genes (6): AGER, ATF6B, FAM13A, FKBPL, RNF5, TNXB
